Source: Rummagene, which extracts columns of genes from supplementary tables. Genes are given as human symbols even where the study used another organism, and not in the table's order.

Genes (8): CD14, CYP11B1, ESM1, NR2F1, PTGER4, HOXA5, KCNQ1, GAPDH
Column: fendo-10-00472.nxml--Target_Gene
Caption: investigated. The amplification program was repeated for 40 cycles. Primer sequences are shown in **Table 1**  Primer sequence used for qPCRNR2F1KCNQ1HOXA5CD14PTGER4CYP11B1ESM1GAPDH

Paper: PMC6640086
